Source: Rummagene, which extracts columns of genes from supplementary tables. Genes are given as human symbols even where the study used another organism, and not in the table's order.

Genes (704): AACS, ABCC1, ABCC4, ABCF2, ABHD13, ABHD17C, ABHD5, ABRACL, ACAD8, ACLY, ACOT13, ACP6, ACSL4, ACTR3B, ADAM10, ADAMTS6, ADCK1, ADK, AFG3L2, AGPAT4, AGPAT5, AHSA1, AIDA, AIFM1, AIP, AKR1A1, AKR7A2, ALAS1, ALDH5A1, ALDH7A1, ALDH9A1, ALG2, ALG9, ALKBH4, AMD1, ANKIB1, ANKRD13C, ANKRD28, ANP32A, APOO, AQR, ARCN1, ARG2, ARIH1, ARMC1, ARMC7, ATAD2, ATG12, ATG4A, ATG4C, ATP2C1, ATP6V1A, ATP6V1C1, ATP6V1C2, ATP6V1H, ATPAF2, ATRIP, AZI2, AZIN1, B4GALT4, B4GALT7, BACH1, BAG1, BCL2L1, BEND7, BET1, BHLHA15, BLOC1S4, BLOC1S5, BLOC1S6, BLVRA, BMERB1, BNIP2, BPNT2, BRD8, BRD9, BRI3BP, BTBD1, BTBD7, BUD31, C18orf21, C1GALT1, C1orf174, C7orf25, C8orf33, C8orf76, CACYBP, CANX, CAPZA2, CARNMT1, CBX3, CCDC12, CCDC13, CCDC134, CCDC59, CCDC6, CCM2, CCND1, CCNH, CDC25A, CDCA3, CDCA7L, CDK6, CDK8, CDKN3, CDR2, CDV3, CENPV, CEP78, CERK, CETN3, CFL2, CHEK2, CHERP, CHMP6, CHST2, CIAO2A, CIRBP, CKAP4, CLASP2, CLK3, CLN6, CLPTM1L, CLSTN1, CMC1, CMTM7, CNDP2, COA7, COA8, COPS2, COPS5, COPS9, COQ7, COQ8A, COX11, COX20, COX6C, COX7A2L, CREB3, CREB3L2, CRELD2, CRLS1, CRYL1, CSNK1G1, CSRNP1, CTDP1, CTSH, CUL1, CUL2, CYB5A, CYCS, CYP2R1, CYSTM1, DBF4, DCAF13, DDX47, DERL1, DHCR24, DHCR7, DHFR, DIP2A, DNAJA4, DNAJB6, DNAJB9, DNM1L, DPH3, DPH5, DPH6, DPH7, DPP8, DPY30, DSCC1, DUSP11, DUSP19, DUSP22, DUT, DYNC1LI1, DYNLT1, DYNLT3, EAF2, EEF1AKMT2, EFR3A, EGLN1, EI24, EIF3J, EIF4E, ELOC, ELOVL7, ELP2, EMC2, ENDOG, ENTPD7, ENY2, ERBIN, ERG28, ERGIC1, ERLEC1, ERO1A, ERP44, EXOC2, EXOSC7, FAIM, FAM20B, FBXO22, FDFT1, FECH, FEM1B, FGD3, FH, FICD, FKBP5, FLVCR1, FOXK2, GABPA, GALNT1, GALNT7, GART, GATAD1, GFM2, GFPT2, GFUS, GGH, GHITM, GLIPR2, GLRX2, GLRX3, GLS, GLT8D1, GMDS, GMNN, GNB1L, GNG5, GNMT, GOLM2, GOLT1B, GORASP1, GOT1, GPBP1L1, GPD1L, GSR, GTF2A2, GTF2H5, GUK1, GXYLT1, HACD3, HDAC8, HDDC2, HEATR3, HERPUD2, HIBADH, HINT1, HMBS, HMG20A, HMGCR, HMGCS1, HMOX1, HOOK1, HPRT1, HS2ST1, HSD17B7, HSP90AA1, HSP90B1, HSPA1A, HSPA4, HSPA4L, HSPA5, HSPA8, HSPH1, HTRA2, HYOU1, IBA57, IDH3A, IDI1, IFT20, IGF2BP3, IKZF1, IL16, IMPACT, INIP, INO80C, INTS8, INTU, IPO9, IQGAP1, IRF4, ITGB1, ITPA, JMJD4, KATNA1, KCNMB1, KCTD10, KCTD12, KDM8, KDSR, KIAA1143, KLF10, KPNA3, LACTB2, LARP7, LARS2, LDLR, LIAS, LITAF, LPCAT3, LRRC20, LRRC42, LRRC49, LRRC8B, LRRFIP2, LSM4, LSM5, LSM6, LSS, LUC7L2, LYAR, LYRM1, LYRM4, LZIC, MALSU1, MAP2K1, MAP2K2, MBNL3, MCRIP2, MCUB, MCUR1, MED30, MESD, METAP1, METTL6, METTL9, MIMS1, MIPEP, MIX23, MKKS, MLEC, MMAB, MMGT1, MOCS2, MORF4L1, MPC1, MPC2, MRGBP, MRPL12, MRPL14, MRPL15, MRPL18, MRPL23, MRPL27, MRPL3, MRPL32, MRPL41, MRPL46, MRPL53, MRPS11, MRPS23, MRPS28, MRRF, MSI2, MSMO1, MSRB1, MTERF3, MTFR1, MTHFR, MTMR9, MTPAP, MVB12B, MVK, MYBL1, NAA50, NABP1, NACA, NANS, NAT10, NCAPD3, NCAPG2, NCKAP1, NDUFA8, NDUFAB1, NDUFAF2, NDUFB1, NDUFB10, NDUFS6, NEDD4L, NF2, NFRKB, NHP2, NIPSNAP2, NKTR, NLE1, NMRAL1, NNT, NOA1, NOLC1, NOM1, NOP16, NPM3, NPTN, NSDHL, NSMAF, NSMCE2, NSUN2, NTHL1, NUCB2, NUDCD2, NUDT1, NUP153, NUP50, NUP62, NUS1, OAZ2, ORAI1, ORC2, OSBPL10, OSBPL11, OSBPL1A, OSGEPL1, OSTM1, OTUD3, OTUD6B, OXNAD1, OXSM, P4HB, PAIP2, PAK1IP1, PALD1, PANK3, PAQR3, PARK7, PAXIP1, PCSK7, PDHB, PDIA3, PDIA4, PDIA5, PDIA6, PDSS1, PEX2, PGD, PGM3, PHF14, PHF20L1, PI4K2B, PIK3R4, PIP4K2A, PITRM1, PLEKHA1, PLK1, PNPLA3, POFUT4, POGLUT1, POLE2, POLL, POLR1E, POLRMT, POP5, POU2AF1, PPAT, PPIB, PPP4R3B, PRDX4, PRELID1, PREP, PRKACB, PRKAR2A, PRKCD, PRORP, PRP4K, PRXL2A, PSEN2, PSMA2, PSMD6, PSMG1, PSMG2, PTCD2, PTER, PTGES2, PTP4A3, PTPA, PTPMT1, PTPN2, PTTG1IP, PUS3, PWP2, PYCR3, R3HDM1, RAB18, RAB1A, RAB27A, RAB2A, RAB33B, RAB5C, RAB5IF, RAB8B, RAD17, RAD18, RAD51B, RANBP1, RAP1A, RAP2C, RASA1, RASA4, RBFA, RBM19, RBM7, RBMS1, RCL1, RCN1, RDH12, RDM1, RDX, REXO1, REXO2, RGCC, RGS20, RHEB, RHOQ, RIDA, RIOK1, RIPK1, RNF11, RNF139, RNMT, RPA3, RPAIN, RPF2, RPN2, RPP25L, RPP40, RPS27L, RPUSD4, RRBP1, RRP9, RTF1, RTN4IP1, RWDD1, RWDD4, SACK1D, SACM1L, SAV1, SCAMP2, SCAPER, SCFD2, SDHA, SEC11C, SEC22A, SEC23B, SEC61A1, SEC61G, SERF1B, SERHL2, SERINC3, SET, SETDB2, SFRP1, SFT2D2, SGK3, SGMS1, SH3GLB1, SIRT5, SKIC8, SKP2, SLC16A3, SLC17A9, SLC25A13, SLC25A32, SLC29A1, SLC31A1, SLC35B4, SLC35E1, SLC35E3, SLC71A1, SMARCAL1, SMCHD1, SMYD2, SNAP47, SNAPC5, SNCAIP, SNX1, SNX10, SNX17, SNX5, SOD2, SORD, SPAST, SPCS2, SPECC1L, SPG21, SQLE, SQOR, SRD5A3, SRP54, SRPRA, SS18, SSBP3, SSNA1, SSR1, ST3GAL6, STARD4, STAU2, SUCLA2, SUGT1, TALDO1, TARDBP, TARS3, TATDN1, TAX1BP1, TAX1BP3, TCEANC2, TDP2, TFAM, TFB2M, TGDS, TGFB3, TGFBR1, THOC2, TIMP2, TIPIN, TLNRD1, TM6SF1, TMED10, TMED2, TMED3, TMED8, TMEM14C, TMEM184C, TMEM192, TMEM59, TMEM59L, TMEM60, TMEM64, TMEM69, TMEM70, TMOD3, TMX3, TNFRSF13B, TNFSF13B, TOMM7, TOP2B, TOR2A, TP53BP1, TPD52, TPK1, TPM1, TPMT, TPRG1L, TRABD, TRAF7, TRAM1, TRIP4, TRMT10A, TRUB1, TTC27, TTC39A, TUBB2B, TUBB4B, TUBD1, TUBGCP4, TWNK, TWSG1, TXNDC11, TXNDC5, TXNL4A, TYW3, U2AF1, UBASH3B, UBC, UBE2D2, UBE3D, UBP1, UCK2, UFM1, UFSP2, UGDH, UQCC2, UROD, USP14, USP28, USP3, USP48, USP5, UTP23, UTP25, VCP, VGLL4, VKORC1L1, VPS26B, VPS50, WASHC5, WDR45B, WDR77, WSB2, XRCC2, YARS2, YEATS4, YME1L1, ZCCHC2, ZCCHC24, ZDHHC20, ZFAND2A, ZFAND6, ZMAT2, ZNF407, ZNF516, ZNF706
Column: gkq076_nar-02339-m-2009-File018.xls-Sheet1_2-Gene_Symbol
Caption: [Supplementary Data]

Genes (326): AACS, ABHD5, ACAD8, ACSL4, ACSS1, ACTR3B, ADA, ADAM10, ADCK1, AIP, ALDH5A1, ALDH7A1, ALG2, ALKBH4, AMY2A, ANKH, ANKRD28, ANKRD44, AP3S2, ARG2, ARIH1, ARMC1, ARMC7, ATAD2, ATP6V1C2, AZI2, B4GALT6, BCL2L1, BCL6, BET1, BHLHA15, BLNK, BLVRA, BMERB1, BNIP2, BPNT1, BPNT2, BRCA2, BRD9, BTK, C1GALT1, C8orf76, CARNMT1, CCDC13, CCNE2, CD3D, CD74, CD79B, CDK19, CDK6, CDKAL1, CDR2, CEP76, CFAP251, CHST2, CITED4, CLPX, CLSTN1, CMTM7, CNOT10, CNOT6, CRELD2, CRYL1, CSRNP1, CTDP1, CTSZ, CUL1, CUL2, CYB561A3, DAPK1, DCBLD1, DDX47, DERL1, DHCR24, DIPK1A, DNAJB9, DOCK2, DPH5, DTD2, DUSP11, DUSP22, EAF2, EBF1, EDARADD, EFR3A, EIF3J, ELOC, ENDOG, ERBIN, ERG28, ERGIC1, ERLEC1, ERO1A, ERP44, EVI2A, EVL, FAM107B, FGD3, FKBP5, FLVCR1, FOXO1, GALNT17, GATAD1, GFPT2, GLIPR2, GMNN, GOLT1B, GPR146, GPR171, GPR174, GRAP, GRK3, GSR, GXYLT1, HDAC11, HERPUD2, HMGCR, HMGCS1, HMOX1, HOOK1, HPD, HS2ST1, HSP90B1, HSPA5, HTATIP2, HVCN1, HYOU1, ICE2, IDI1, IFFO1, IFT22, IGF2BP3, IL16, INO80, INTU, IPMK, IRF4, ITPRIPL2, JCHAIN, KCTD10, KCTD12, KDM8, KDSR, KIF15, KLF10, KLHL7, KMT2A, LAMC1, LARS2, LITAF, LPAR5, LRRC49, LSS, LY96, MCOLN2, MCRIP2, MIMS1, MIMS2, MLEC, MRPL53, MRPS11, MRPS23, MSI2, MTERF3, MTFR1, MTPAP, MVB12B, MVK, MYBL1, NEDD4L, NEIL1, NEUROD6, NHERF1, NKTR, NNT, NOM1, NPTN, NSDHL, NT5C3A, NTAQ1, NTHL1, NUAK1, NUP153, ORAI1, ORC1, OSBPL10, OSBPL1A, OSGIN2, OSTM1, OXCT1, P4HA1, PANK3, PARP16, PARP8, PAXIP1, PDCD4, PDIA4, PDIA6, PDSS1, PEX5, PHF14, PHF20L1, PIK3AP1, PIK3R4, PIK3R5, PIP4K2A, PLCG2, PLD4, PMS1, POGLUT1, POLE2, POLL, POU2AF1, PPA2, PRKCD, PRORP, PRXL2A, PSMG2, PTP4A3, PTPRC, RAB8B, RAB9A, RAD54L, RAP1A, RASGRP3, RBFA, RBM7, RDM1, RFTN1, RGCC, RGS20, RHOQ, RIDA, RIOK1, RIPK1, RNF214, RNLS, SACM1L, SERHL2, SFRP1, SFRP2, SFT2D2, SFXN2, SGK3, SGMS1, SIRT5, SLC16A10, SLC16A3, SLC25A32, SLC35E1, SLC35G2, SLC4A7, SLC9A7, SLTM, SMAD6, SMARCAL1, SMIM14, SNX10, SNX5, SPG21, SQLE, SQOR, SSR1, ST3GAL5, ST6GAL1, STARD4, STK17A, STMN1, STX7, SUCNR1, SYNGR3, TAF8, TATDN1, TFB2M, TGFBR1, THOC2, THYN1, TIMP2, TLR2, TLR7, TMED3, TMED8, TMEM106B, TMEM263, TMEM64, TMEM70, TMEM87A, TNFRSF13B, TNFSF10, TNFSF13B, TOP2B, TP53INP1, TPD52, TPK1, TPST2, TPTE2, TRABD, TRAF3IP3, TRAF5, TRAM1, TRIB2, TRIM39, TRIP4, TTC39A, TTLL5, TWSG1, TXNDC11, TXNDC5, UBASH3B, UBC, UBTD1, UGCG, UNG, USP28, USP3, UTP23, VPS13B, VPS50, WASHC5, WDFY4, WSB2, XRCC2, YEATS4, ZNF407, ZNF516, ZNF706
Column: gkq076_nar-02339-m-2009-File019.xls-Sheet1-Gene_Symbol
Caption: [Supplementary Data]

Genes (81): AARSD1, ABTB3, ACTN2, ADD3, AGTRAP, ALDH1A3, ANO5, ANXA5, APP, ARHGAP24, ASB2, ASPN, ATF3, ATR, B3GNT2, BASP1, BRPF3, CCNG2, CD74, CEBPB, CHIC2, COTL1, CPNE8, DACT2, DCLRE1A, DCX, DKK3, DYNC2H1, EEPD1, EML4, FAM107B, FKBP7, FYN, GALNT18, GOLM1, GPR171, HSF2BP, IGLL1, IL18, IRF2BP2, ITGA6, IWS1, JPT1, KLF2, LCP1, LGALS1, MAPK11, MRPS16, MTMR2, NCF4, NEURL2, PDP2, PLA2G4A, PMP22, POLB, PPARG, PRPS2, RASA3, RBM38, RFC2, SAT1, SDCCAG8, SESN1, SESTD1, SLA, SMPD3, SPRY2, STK38L, STXBP5, SYPL1, TBC1D19, TCTN1, TLR7, TRIM39, TRPC1, TTC14, VAT1, WDR33, YPEL5, ZBTB38, ZYX
Column: gkq076_nar-02339-m-2009-File017.xls-Sheet1-Gene_Symbol
Caption: [Supplementary Data]

Genes (110): AARSD1, ABTB3, ACER3, ACTL6A, ADD3, ADHFE1, AGTRAP, AHCY, ALDH1A3, ANO5, ANXA5, APP, ATF3, ATG7, BMAL2, BRPF3, CALCOCO2, CASP8, CCNG2, CCT3, CDK2AP1, CEBPB, CETN1, CFL2, COG6, COTL1, CPNE8, CROT, CTSB, CYFIP1, DCLRE1A, DCX, DKK3, DLG1, DPCD, DUS2, EDNRA, EIF5B, EML4, ENPP4, FOXL2, FXR1, FYN, GADD45A, GALNT18, GBE1, GOLM1, H1-2, HPCAL1, HS1BP3, HSPA1A, ID2, IGLL1, IL18, IRF2BP2, IRF2BPL, IRF8, ISOC1, ITGA6, IWS1, JPT1, JUN, LCP1, LEPROT, LGALS1, LIPA, LMO4, LONP2, MADD, MAT1A, MRPS16, MSRA, MTARC2, MTMR2, NDFIP1, NEK6, NEURL2, NUDT7, OSTN, PACRG, PLA2G4A, PLS3, PMP22, PPARG, PRPS2, RALGPS2, RARRES1, RERE, RPGRIP1L, S100A10, SAT1, SCOC, SDCCAG8, SERPINE2, SESTD1, SGCE, SLA, SLC25A39, SMPD3, SPRY2, STK38L, SYPL1, TBC1D1, TBC1D19, TSC22D1, UBA7, VAC14, WDR33, WLS, ZBTB38
Column: gkq076_nar-02339-m-2009-File020.xls-Sheet1-Gene_Symbol
Caption: [Supplementary Data]

Paper: PMC2887950
